Source: Rummagene, which extracts columns of genes from supplementary tables. Genes are given as human symbols even where the study used another organism, and not in the table's order.

Genes (145): TGM2, EREG, FGL2, RPS23, LDHA, DOCK4, C5AR1, ARL4C, APOBEC3A, CXCL2, MTSS1, HMOX1, CD74, HLA-DMA, FCN1, ARHGAP18, FLT1, IDO1, TIMP1, CYP2S1, UPP1, HLA-DPA1, EML4, HLA-DPB1, SLC39A8, ISG15, CFD, LGALS2, GNG7, RPLP0, MSR1, DSE, THBD, EEF1B2, TKT, RPS3A, LRRC25, HLA-DQA2, RPS6, MAFB, ARHGAP10, HES4, HLA-DRB5, FLT3, GPR157, STXBP2, DHRS3, FAM20C, DUSP4, MERTK, FN1, CCL2, INSIG1, SPI1, SH3RF3, AFF3, RPS7, HLA-DRB1, NDRG2, PILRA, TPST1, GPAT3, MTHFD1L, FCER1G, BCL2A1, RGL1, CST7, TPRG1, WARS1, CLIC2, TNS1, SRGAP1, RNF144B, PLIN2, DNASE1L3, SAT1, AIF1, CTSS, RPS8, PPA1, LYPD2, MS4A7, PKIB, EZR, OLR1, MARCO, TCF7L2, CDK14, HINT1, CXCR3, RPS5, TMEM51, CTSC, PSD3, ZFAND5, PHLDA1, LST1, NR4A1, IFI30, ALCAM, CD163, PSAP, BCL7A, ADM, FCGR3A, FBP1, EEF1G, ALOX5AP, HLA-DQB1, HLA-DQA1, LILRA5, CLEC10A, COTL1, ZFAND2A, NLRP3, PPP1R14A, PPARG, POU2F2, LILRB2, TBL2, FLNB, TYROBP, PLD4, SDC2, IRF4, GPR183, OASL, SEMA6B, NME2, CD55, FGR, NR4A3, SLC7A7, ZEB2, CFP, CDKN1C, HLA-DRA, MT2A, HLA-DOB, SPIB, BAG3, IL1B, HLA-DOA, CD300E, SERPINA1
Column: 12916_2026_5017_MOESM2_ESM.xlsx-Table_S6-Unnamed_10

Genes (96): MRC1, CALHM6, LIPA, COTL1, RPS13, CST3, RPS9, C1QB, SLC40A1, GSTP1, LGMN, CXCL12, VAMP8, GABARAP, C1QA, CXCR4, NPC2, PSME2, SAT1, HLA-DPB1, NAGK, HLA-DRA, RPL18A, CD48, LYVE1, MT2A, MARCO, MPEG1, SELENOP, CCL3, CTSL, LILRB5, CREG1, VAMP5, CTSS, CD68, APOE, LYZ, VCAM1, CPVL, FTL, BLVRB, AXL, VSIG4, DDIT4, PFDN5, RPS24, HLA-DMA, AP1S2, HLA-DPA1, PYCARD, SDC3, PRELID1, CEBPD, MAFB, C1QC, CD163, FUCA1, SERPINA1, HLA-DQA1, FCER1G, MS4A7, SPI1, CLEC4E, FCGR3A, HMOX1, FCN1, APOBEC3A, CFP, CTSB, VSIR, FOLR2, C1orf162, FGL2, CDC42EP2, MS4A4A, SLC25A6, EIF3K, SLC1A3, ATP5MC2, MSR1, ADAP2, FCGRT, IGSF6, RPL7, CFD, PLD3, LGALS2, NUDT16, MS4A6A, PGLS, CETP, AIF1, PDK4, NME2, CD5L
Column: 12916_2026_5017_MOESM2_ESM.xlsx-Table_S6-Unnamed_13

Genes (96): GZMA, SLA2, IL32, CXCL10, FCER1G, GZMB, MAFB, CTSL, SPP1, CSTB, LCK, PRF1, LGALS3, IFITM1, PLIN2, MMP19, COXFA4L3, S1PR5, SH2D2A, MARCO, CST7, CD7, PTPRCAP, SH2D1B, SAMD3, CTSB, SLC11A1, EREG, AREG, KLRD1, CTSD, GPNMB, PRSS23, RETN, IER3, CXCL3, VCAN, CD3E, CXCL2, CMC1, TBX21, CD247, PLAUR, S100A10, CTSW, C12orf75, KLRC3, PTGDR, ETS1, HOPX, IL1RN, SPON2, LYZ, ZAP70, FYN, OLR1, TXK, CD44, GZMM, TYMP, CD68, SDS, CCL3, CCL2, SLC16A10, TIMP1, CD160, GNLY, KLRB1, NUPR1, IL1B, CEMIP2, CLIC3, FGFBP2, CCL7, INHBA, VEGFA, CCL20, GZMH, CCL5, ADGRG1, PYHIN1, KLRF1, UPP1, IL2RB, HMOX1, CXCL5, FBP1, MATK, FTL, SERPINB2, NKG7, ISG15, IFI6, FCRL6, ABL2
Column: 12916_2026_5017_MOESM2_ESM.xlsx-Table_S6-Unnamed_14

Genes (98): PLAUR, ABL2, FPR1, S100A9, TGFBI, CREG1, HMOX1, CCL20, CTSD, ABCA1, PLTP, ATP2B1, ITGAX, VCAN, UPP1, PPIF, ATP13A3, ACSL1, NAMPT, MT1G, CEBPB, LGMN, LGALS3, GPNMB, ACP5, SOD2, TREM1, PLD3, APOE, NLRP3, CD68, MSR1, TSPO, RAB20, APOC1, S100A8, SLC16A10, RILPL2, SPP1, THBS1, SLC11A1, NUPR1, CSTB, C5AR1, CCL18, CSTA, S100A4, CCL3, CSF3R, PLA2G7, SCD, LIPA, AQP9, SLC43A2, SDS, HK2, GLUL, FLNA, FCAR, CAPG, GRN, PLSCR1, CCL2, RNASE1, BLVRB, APOBEC3A, PLIN2, FTH1, S100A6, S100A12, H3-3A, APLP2, FTL, CXCL2, SRGN, THBD, CTSB, CTSZ, LYZ, TNFRSF1B, CTSL, LGALS1, TREM2, MMP12, MMP9, NPC2, PSAP, BASP1, SERPINB1, FCN1, ANPEP, TIMP1, CD55, FABP5, G0S2, CXCL3, SLC25A37, CD93
Column: 12916_2026_5017_MOESM2_ESM.xlsx-Table_S6-Unnamed_15

Genes (97): NUPR1, SPP1, LGALS3, IL1B, PNRC1, SERPINB9, CCL3, HLA-DQA1, HLA-DMB, RBKS, APOC1, RGS1, ICAM1, CTSD, MSR1, PPIF, C1QB, LGMN, CXCL9, LYZ, MS4A6A, BCL2A1, FTL, TGFBI, GRN, NFKB1, PPP1R15A, SDS, HMOX1, HLA-DPA1, PIM3, CCL4, SOD2, AQP9, CD9, PLEK, NPC2, CXCL3, PLAUR, PSAP, CXCL10, THAP2, PLD3, C1QA, IL4I1, CD74, CCL20, TYMP, CTSB, NINJ1, CCL3L3, FCGR2A, NLRP3, CXCL8, DNAAF1, IL1RN, TNFAIP6, UPP1, TIMP1, IER3, CAPG, RNASE1, CCL4L2, NAMPT, TREM2, CD68, HLA-DRB5, HLA-DRA, HLA-DRB1, TMEM176B, COXFA4L3, MAFB, TRAF1, GPNMB, OLR1, NFKBIA, EHD1, G0S2, FCGR3A, IRAK2, PDE4B, CXCL2, CFLAR, HLA-DMA, CTSL, IL1A, PTGS2, APOE, CCRL2, CD14, WTAP, ETS2, CTSZ, SGK1, EREG, C1QC, GPR84
Column: 12916_2026_5017_MOESM2_ESM.xlsx-Table_S6-Unnamed_16

Genes (89): FCGRT, AOAH, IL13RA1, CCL4, CST3, SGK1, ALDH2, HLA-DRA, HLA-DQA1, C1QB, HLA-DPA1, LGMN, RNASE6, CLEC10A, CCL3L1, GPNMB, HLA-DRB5, MS4A7, SELENOP, LGALS2, CTSZ, ATF3, LIPA, SLC40A1, GSN, CD72, CTSB, CTSD, C1QC, CPVL, APOC1, CCL3, PSAP, PLD4, NR4A2, NPC2, PLA2G7, GPR183, CD83, APOE, MS4A4A, RGS1, SDS, FPR3, CXCL3, FOLR2, PLD3, CD163, IER3, HLA-DQB1, CCL18, AKR1B1, IL1B, VSIG4, FTL, CXCL2, SERPINF1, ID3, HLA-DMB, GRN, MSR1, FCGR2A, CSF1R, ADAM28, CD14, CCL4L2, RGS10, DBNDD2, CTSL, HLA-DRB1, MRC1, HERPUD1, C1QA, HLA-DOA, MS4A6A, DAB2, BLVRB, FCGR2B, HLA-DMA, CD68, CEBPD, CTSH, RNASE1, SLAMF8, FABP5, CD74, HLA-DPB1, CALHM6, IL18
Column: 12916_2026_5017_MOESM2_ESM.xlsx-Table_S6-Unnamed_17

Genes (87): MAN1A1, FRMD4B, CCL4, RNASE1, CST3, LYZ, CSF1R, CXCL10, CD74, CCL3, PLTP, MRC1, EGR1, GPNMB, GRN, TYMP, PRDX1, CTSD, C1QC, APOE, NPC2, A2M, CTSC, HLA-DQA1, FOLR2, C1QB, MMP9, PLD3, MERTK, PDK4, HLA-DRA, VSIG4, CTSZ, CD68, HLA-DRB5, HLA-DMB, NRP2, LYVE1, HLA-DPA1, HLA-DQB1, STAB1, TMEM176B, C1QA, GBP1, SELENOP, FCGRT, FOSB, FILIP1L, ABL2, CD163, APOC1, ITM2B, LILRB5, RGL1, IGF1, CD14, IL1B, HLA-DMA, CD5L, HLA-DRB1, ITSN1, SLC40A1, MS4A4A, IL4I1, HLA-DPB1, DAB2, MAF, CCL3L3, CCL4L2, AP2A2, IER3, MS4A6A, LIPA, NRP1, LGMN, GPR34, MS4A7, F13A1, CTSB, MSR1, CD83, FTL, ATF3, SLCO2B1, GADD45B, CXCL9, PSAP
Column: 12916_2026_5017_MOESM2_ESM.xlsx-Table_S6-Unnamed_18

Genes (80): RNASE1, HLA-DQA1, HLA-DMB, MS4A7, CSF1R, CD74, CD68, CXCL12, MAFB, CPVL, CTSZ, ITLN1, MRC1, GPNMB, MSR1, C1QB, TMEM37, EBI3, RGL1, DAB2, SELENBP1, STOM, CREG1, SLC40A1, FOLR2, PSAP, AXL, SDC3, EPB41L2, IFI27, RND3, HMOX1, CTSL, APOE, APOC1, CD5L, TMEM26, C1QA, FCGRT, BCAM, MARCO, HLA-DRA, FTL, HLA-DMA, STAB1, C1QC, NR1H3, GRN, SLCO2B1, CCL4, NPC2, PLTP, SELENOP, MS4A6A, HLA-DPB1, CDH5, TSPAN4, HLA-DRB1, CTSD, HLA-DRB5, SERPING1, BLVRB, PLD3, SLC7A8, VCAM1, CCL3, CD163, LIPA, CTSB, LILRB5, CETP, MS4A4A, CST3, ADAP2, LGMN, HLA-DPA1, CD14, NDST3, TIMD4, GPR34
Column: 12916_2026_5017_MOESM2_ESM.xlsx-Table_S6-Unnamed_19

Genes (75): RNASE1, BLVRB, C1QA, PLD3, SELENOP, FTL, APOC1, CD63, TREM2, CTSZ, NPC2, LIPA, A2M, MS4A7, ACP2, PSAP, MSR1, CREG1, HMOX1, CAPG, HLA-DMB, CXCL10, TMEM176B, FCER1G, NUPR1, PRDX1, ACP5, SLAMF8, HLA-DMA, AIF1, C1QC, DAB2, CD81, FABP5, LGALS3, GAL3ST4, CD14, CTSC, SLC40A1, C1QB, MS4A6A, PMP22, MMP14, ATOX1, CTSD, SPP1, C1orf54, LGMN, MT1G, YWHAH, HLA-DRA, GRN, FPR3, GPNMB, PLA2G7, TMEM176A, HLA-DQB1, CTSB, SLCO2B1, FOLR2, CSTB, LYZ, CTSL, ADAMDEC1, HLA-DPA1, MS4A4A, CD68, AKR1B1, AKR1A1, CTSA, TYROBP, PTMS, CD74, PLTP, APOE
Column: 12916_2026_5017_MOESM2_ESM.xlsx-Table_S6-Unnamed_20

Genes (94): STAB1, TUBA1B, CSTB, PLD3, CYBB, CLEC5A, APOC1, MS4A6A, IFI6, MARCO, PCLAF, GSTO1, EMP1, APOE, CD14, STMN1, GPI, VSIG4, CD63, FABP5, RETN, CTSD, COXFA4L3, PPARG, UBE2C, LGMN, SPP1, CD74, IL1RN, S100A11, BLVRB, CCL3, MIF, S100A10, SELENOP, MSR1, CD68, SLAMF9, CTSZ, LGALS1, CD163, ERO1A, TUBB, PSAP, CDK1, PDXK, MS4A4A, SDC2, C1QC, CAPG, FTL, ACP5, RGCC, TPI1, C1QA, CTSL, TGM2, RNASE1, LDHA, GPNMB, PGAM1, HMGN2, CD9, MCEMP1, ATP6V1F, ENO1, MT1G, TNS1, TOP2A, PGK1, MKI67, ANXA5, TYMS, TGFBI, GAPDH, H2AZ1, NPC2, FN1, RAB13, ANGPTL4, C1QB, MMP19, FBP1, ALOX5AP, DAB2, SLC11A1, TREM2, PKM, OLR1, TUBA1C, GRN, CTSB, ALDOA, FOLR2
Column: 12916_2026_5017_MOESM2_ESM.xlsx-Table_S6-Unnamed_21

Genes (100): CSRP1, ASPM, PPP1R14A, CRYAB, FRZB, ANLN, MYL9, DIAPH3, CCNB1, JAG1, PTP4A3, CAVIN3, BIRC5, CSRP2, IGFBP5, CCNB2, FOXM1, UBE2C, UHRF1, H2AZ1, C11orf96, HMGB1, PCLAF, MGP, MFGE8, DSTN, HMMR, ACTA2, PLK1, TBX2, PGF, CEP55, ADAMTS1, GTSE1, CPE, PDLIM3, DTYMK, TUBB, NUSAP1, SOD3, PLAC9, HMGN2, CDK1, ADAMTS4, CENPM, HMGB3, CALD1, SHCBP1, MYLK, TOP2A, CNN1, NUF2, RAD51AP1, TPM2, GJA4, MAD2L1, MCAM, RRM2, IGFBP7, MKI67, MAP1B, NUCKS1, TYMS, TK1, KIF4A, CAMK2N1, CENPF, TINAGL1, ID4, PDGFRB, GGH, COL18A1, ZWINT, CRISPLD2, TAGLN, PRC1, CKS1B, TPX2, AURKB, TROAP, MYH11, CDC20, SELENOM, NOTCH3, COL14A1, PTTG1, PIMREG, COXFA4L2, ADIRF, ACTG2, CDKN3, SPARCL1, TUBA1B, LHFPL6, BGN, H2AZ2, STMN1, TPM1, CCNA2, CAV1
Column: 12916_2026_5017_MOESM2_ESM.xlsx-Table_S6-Unnamed_22

Genes (98): RGS13, TPM1, NSMCE1, TOP2A, PTMS, NUCKS1, RHEX, TUBA1B, LAPTM4A, STMN1, LGALS1, MYL9, TUBA1A, TPSD1, MCAM, SLC18A2, COL5A2, ITGB1, RAB27B, COL6A1, H2AZ1, ANXA1, MYLK, BGN, KIT, COL6A3, PLAC9, CSF1, GATA2, CTSG, COL4A1, CALD1, CD82, CD38, VWA5A, LUM, TPM2, TPSAB1, ACSL4, TUBB, THY1, LTC4S, MFGE8, PTN, SOCS1, ACTA2, HDC, SLC26A2, CLU, COL18A1, PTGS1, CENPF, SYTL3, COL6A2, COL4A2, HPGD, CD69, SPARC, NOTCH3, MAP1B, BHLHE40, POSTN, IGFBP7, TIMP3, HPGDS, PDGFRB, COL1A1, COL5A1, COL1A2, RGS1, BIRC3, PTTG1, MS4A2, TPSB2, UACA, TSC22D1, CLEC11A, IL33R, BTG2, LEO1, BACE2, CPA3, TIMP1, ALOX5AP, TYMS, PCOLCE, COXFA4L2, PPP1R14A, CD9, MAOB, GALC, COL3A1, SIGLEC6, TAGLN, RHOH, CNRIP1, LMNA, FN1
Column: 12916_2026_5017_MOESM2_ESM.xlsx-Table_S6-Unnamed_24

Genes (185): AP2M1, KIF2A, CTSF, KIF3A, CD36, PSMA6, MR1, CANX, DYNC1I2, LAG3, PSMB4, AP1B1, PSMC1, FCGR1A, ACTR1A, PSMB8, AP1S1, FCGR2B, BCAP31, PSMB7, KIF4A, ERAP1, PSMD9, HLA-DMB, PSMD6, CLTC, HLA-E, SNAP23, DCTN1, DCTN3, CD207, KIF22, KLC2, HLA-DRB1, HLA-DQA2, PSMC3, KIF18A, KIF3B, LNPEP, PSMD14, PSMC4, TREM2, PSMD10, HLA-DRB5, KIF26A, DCTN4, PSMA4, LGMN, HLA-DPA1, CAPZA1, SEC22B, SEC13, OSBPL1A, ACE, B2M, CHUK, PSMD1, IFI30, ITGB5, SEC24D, CYBA, DYNC1H1, SEC24C, SLC11A1, ACTR1B, SEC31A, PSMC5, ITGAV, AP1M1, PSME1, PSME4, PSMD13, PSMD2, AP1S2, PSMB11, CYBB, PSMD12, KIF15, AP2A2, DCTN5, CENPE, KIF11, AP2A1, HLA-F, DNM2, SEC23A, CLEC4M, CAPZB, CD209, DCTN6, CALR, PSMF1, SEC24A, HLA-B, TAPBPL, TRAF6, CAPZA3, HLA-DOA, DYNC1LI1, HLA-G, DYNLL2, KLC1, PSMD5, RAB7A, HLA-DQB2, KIF4B, NCF4, HLA-DQA1, NCF2, ACTR10, AP1M2, PSMB5, PSMB6, ARF1, CTSS, SEC24B, AP1G1, PSMA3, HLA-A, KIF5A, HFE, TAPBP, PSME2, PSMA1, PSMD7, DYNLL1, HLA-DPB1, PSMB2, KIF2B, AP2B1, VAMP8, PSMD11, FCER1G, HLA-DRA, IKBKB, PSMA8, IKBKG, HLA-DRB3, HLA-DMA, AP1S3, ERAP2, PSMB1, KIF2C, PYCARD, CTSD, PSMC6, PSMA5, DCTN2, KIFAP3, HLA-DOB, CTSV, PSME3, DYNC1LI2, CD74, HLA-DQB1, KIF3C, SAR1B, VAMP3, SH3GL2, HLA-C, PDIA3, DYNC1I1, CTSL, TAP2, NCF1, PSMD3, CAPZA2, PSMB3, CTSE, PSMD8, PSMB10, RACGAP1, RILP, CLTA, SPTBN2, PSMB9, MARCHF1, PSMA2, CLEC4A, PSMC2, AP2S1, PSMA7, HLA-DRB4, TAP1, PSMD4
Column: 12916_2026_5017_MOESM2_ESM.xlsx-Table_S7-Table_S7_Curated_gene_signatures_used_to_characterize_DC_cells

Genes (87): PIK3CD, ATM, AKT3, RIPK1, BCL2L1, CASP7, NFKB1, PPP3R2, CSF2RB, PRKAR2A, CASP6, CFLAR, TNFSF10, IL1A, TRADD, PIK3R5, ENDOD1, CHP2, NTRK1, IL1B, PRKAR1A, NGF, IKBKG, CYCS, BCL2, PIK3R1, IRAK4, PIK3CA, PRKAR2B, IL1RAP, DFFB, PPP3R1, FAS, PIK3R3, EXOG, FASLG, NFKBIA, ENDOG, CAPN1, TNF, CASP3, PRKX, IL1R1, PRKACB, CAPN2, XIAP, MAP3K14, CHP1, MYD88, PIK3CB, PIK3R2, IL3RA, BAD, IRAK3, PPP3CC, CASP9, IRAK2, IL3, APAF1, CASP8, IRAK1, TRAF2, FADD, DFFA, AIFM1, PRKACG, PPP3CB, PRKAR1B, BID, PRKACA, TP53, AKT2, BIRC2, CHUK, TNFRSF10B, AKT1, BIRC3, TNFRSF10A, CASP10, TNFRSF10D, PPP3CA, BAX, PIK3CG, TNFRSF1A, RELA, TNFRSF10C, IKBKB
Column: 12916_2026_5017_MOESM2_ESM.xlsx-Table_S7-Unnamed_1

Genes (40): LYN, BATF, TMEM176A, CEBPB, IRF4, GATA1, CSF2, BATF2, TRAF6, CAMK4, CCR7, LILRB1, AZI2, CCL19, RBPJ, HLA-G, FCGR2B, TREM2, DHRS2, DCSTAMP, TGFBR2, FLT3, LGALS9, AXL, PSEN1, SPI1, RELB, PRTN3, GAS6, ZBTB46, F2RL1, IL4, TGFB1, UBD, LILRB2, TRPM2, AGER, TMEM176B, BATF3, HMGB1
Column: 12916_2026_5017_MOESM2_ESM.xlsx-Table_S7-Unnamed_2

Genes (9): CD274, IDO1, CD200, PDCD1LG2, IL4I1, SOCS3, SOCS2, EBI3, SOCS1
Column: 12916_2026_5017_MOESM2_ESM.xlsx-Table_S7-Unnamed_3

Genes (27): CD86, IL12A, TLR2, CD80, SLC2A1, STAT3, NOS2, STAT1, JUN, CXCL9, NOS1, IL6, IL1B, IL23A, ROS1, TFEB, SOCS3, TNF, NFKB1, CXCL11, TLR4, IL12B, CSF2, IL1R1, IL1A, FCGR1A, CXCL10
Column: 12916_2026_5017_MOESM2_ESM.xlsx-Table_S8-Table_S8_M1_and_M2_gene_signatures_used_to_characterize_macrophages

Genes (49): VTCN1, TREM2, S100A9, CD36, CCL17, IL10, SOCS1, MMP19, PDCD1LG2, IL4R, STAB1, PDGFA, TGFB1, LILRB2, VEGFA, FCGR2A, AXL, CCL24, IDO2, MAFB, MMP9, SIRPA, ARG1, STAT6, LILRB1, SIGLEC10, TREM1, MARCO, CCL13, CD274, SELENOP, IL4, IL13, IL1RN, MSR1, EGF, CCL22, TGFB2, CHI3L1, PDGFB, IL1R2, TEK, VEGFB, TGFB3, VEGFD, PDCD1, CD163, MMP14, VEGFC
Column: 12916_2026_5017_MOESM2_ESM.xlsx-Table_S8-Unnamed_1

Genes (200): IL7R, CXCL11, IL6, TNFSF15, ADRM1, AHR, IFNAR1, CSF3, TLR1, CSF1, BTG2, CD70, IL1B, TNFSF9, CHST2, EIF2AK2, SLC31A2, CXCL9, ADORA2B, PCDH7, TACR1, RELA, EREG, ITGB8, IRF7, P2RX7, GABBR1, IL1R1, CCRL2, SCARF1, CXCL10, OSM, NMI, CD40, TLR2, RASGRP1, PLAUR, TNFRSF9, LTA, MET, ADM, KCNMB2, CD55, TIMP1, PTGIR, LCP2, SEMA4D, EBI3, P2RX4, LCK, IL18RAP, LIF, SGMS2, ITGB3, TAPBP, RHOG, MXD1, CXCR6, MYC, ATP2B1, FFAR2, PIK3R5, GCH1, SLC7A2, SLC31A1, GPR183, KCNA3, LYN, ICAM4, PTPRE, IL15RA, AQP9, FPR1, CD69, STAB1, CXCL6, ADGRE1, SLC1A2, C5AR1, ABI1, CCL24, LPAR1, FZD5, NOD2, MARCO, GPR132, HAS2, IL12B, NPFFR2, PROK2, CCL22, IL15, BEST1, OLR1, GNA15, LAMP3, MSR1, LY6E, GNAI3, NAMPT, CYBB, RGS1, CD82, SCN1B, SLAMF1, TNFRSF1B, CSF3R, MEP1A, CD48, ABCA1, PVR, IL18R1, APLNR, VIP, EMP3, SLC4A4, NLRP3, NDP, TACR3, RAF1, CX3CL1, ATP2A2, NFKBIA, SLC7A1, PTAFR, TPBG, NMUR1, HPN, GPC3, RIPK2, CCL17, F3, CLEC5A, CMKLR1, IRAK2, IL10RA, OPRK1, KCNJ2, IFNGR2, EDN1, CALCRL, ATP2C1, CCL5, SERPINE1, SLC28A2, IL18, BST2, P2RY2, OSMR, CCR7, LDLR, KIF1B, PDPN, SPHK1, PSEN1, CXCL8, AXL, IRF1, HRH1, CDKN1A, GP1BA, PTGER4, TNFAIP6, RNF144B, SELE, CCL20, CD14, CCL7, MEFV, IL4R, ICOSLG, ACVR1B, SLC11A2, RGS16, IFITM1, KLF6, IL1A, INHBA, MMP14, C3AR1, HBEGF, SRI, TNFSF10, PDE4B, HIF1A, ICAM1, SELL, NFKB1, ACVR2A, SELENOS, BDKRB1, ITGA5, TLR3, CCL2, RTP4, ROS1, IL2RB, DCBLD2, PTGER2, IL10
Column: 12916_2026_5017_MOESM2_ESM.xlsx-Table_S9-Table_S9_Curated_gene_signatures_used_to_characterize_macrophages

Genes (14): VEGFA, CCND2, VCAN, THBD, ITGAV, PTK2, SPP1, TIMP1, SLCO2A1, JAG1, OLR1, CXCL6, APP, VAV2
Column: 12916_2026_5017_MOESM2_ESM.xlsx-Table_S9-Unnamed_1

Genes (165): ADORA2B, ANKZF1, JMJD6, FOXO3, GRHPR, PDK1, DCN, IGFBP1, IL6, EGFR, LDHC, B4GALNT2, JUN, PGM1, BCL2, BNIP3L, IDS, PHKG1, P4HA2, PCK1, ENO3, AMPD3, COL5A1, NAGK, KDM3A, NR3C1, PAM, IER3, PIM1, MXI1, HACL2, PFKL, CASP6, EDN2, CITED2, INHA, KLHL24, RBPJ, PPP1R15A, DUSP1, NFIL3, PGM2, GYS1, RRAGD, EFNA1, DPYSL4, ALDOC, NCAN, HSPA5, IRS2, PGAM2, CCNG2, ENO1, F3, MYH9, P4HA1, CHST2, HK2, CAV1, HAS1, MT1E, ANGPTL4, KDELR3, DDIT3, B3GALT6, CAVIN1, ADM, HMOX1, PFKFB3, ACKR3, KIF5A, CXCR4, NDRG1, BRS3, LALBA, PPARGC1A, ANXA2, PLIN2, GCK, PLAC8, PPP1R3C, AKAP12, PGK1, PLAUR, LDHA, RORA, CDKN1B, PFKP, MAFF, SCARB1, S100A4, GPC4, LXN, PRKCA, NDST1, SDC2, EFNA3, GPC3, DTNA, HDLBP, MAP3K1, FOS, CP, ENO2, ERO1A, HOXB9, GPC1, PPFIA4, SDC3, AK4, EXT1, DDIT4, ISG20, CAVIN3, BGN, FAM162A, MT2A, CDKN1C, HK1, PRDX5, CDKN1A, KLF7, KLF6, CHST3, PGF, PKP1, GAA, LOX, NEDD4L, PNRC1, CSRP2, CA12, GAPDH, GBE1, PDGFB, NDST2, GCNT2, NOCT, MIF, GPI, ALDOA, ALDOB, PDK3, CCN1, PKLR, FOSL2, IGFBP3, GALK1, LARGE1, GLRX, HEXA, HS3ST1, PYGM, ERRFI1, ATP7A, ATF3, CCN2, BCAN, ETS1, GAPDHS, BHLHE40, BTG1, FBP1, SAP30, SDC4
Column: 12916_2026_5017_MOESM2_ESM.xlsx-Table_S9-Unnamed_2

Genes (111): ADAM12, IGFBP4, MMP14, ACTA2, CXCL12, DAB2, VEGFC, TPM2, NNMT, MYL9, MMP3, LOXL1, PRSS2, MEST, CDH11, GAS1, TNC, PCOLCE, LOXL2, FERMT2, FZD8, FAP, TGFB1, LUM, MATN3, ECM2, CTHRC1, RGS4, PMEPA1, HTRA1, FBLN1, MATN2, PFN2, FGF2, MYLK, GEM, SNAI2, DPYSL3, PDGFRB, CALD1, ITGAV, TFPI2, SPOCK1, PRRX1, CCN2, P3H1, TGFBR3, FSTL3, ID2, GPC1, LAMA2, CAP2, GLIPR1, MSX1, LRP1, MAGEE1, FUCA1, TIMP3, PTHLH, LOX, CXCL8, WIPF1, CXCL1, VEGFA, CADM1, CDH2, FBN1, SLIT2, THBS2, LAMC2, SGCB, SGCG, TAGLN, COMP, DKK1, SLIT3, ELN, FSTL1, MMP2, POSTN, RHOB, JUN, EFEMP2, TPM1, LRRC1, SPARC, BGN, SAT1, NID2, FBLN2, SFRP1, CDH6, IGFBP3, VCAM1, MGP, SERPINE2, DCN, GJA1, TNFAIP3, CCN1, ABI3BP, NTM, MCM7, FMOD, SFRP4, DST, LAMA3, THY1, FBN2, BMP1, SGCD
Column: 12916_2026_5017_MOESM2_ESM.xlsx-Table_S9-Unnamed_3; 12916_2026_5017_MOESM2_ESM.xlsx-Table_S11-Unnamed_8

Genes (29): LGALS3, PLXNB2, ANXA1, SDC1, PLXNA3, ANXA6, SEMA7A, PLXDC2, ANXA7, SEMA3C, ANXA4, CLEC5A, GREM1, SDC4, ELFN1, LGALS8, ANXA11, GPC4, PLXND1, ANXA2, PLXNA1, SFTPA2, CLEC11A, LGALS9C, LGALS9, PLXNC1, ANXA5, LGALS1, CLEC2D
Column: 12916_2026_5017_MOESM2_ESM.xlsx-Table_S9-Unnamed_4

Genes (70): PLA2G4E, NCF1, PLA2G6, LYN, PIP4K2B, PIK3R5, PLA2G4D, SYK, PAK1, WASF2, AKT1, PLA2G4A, WASL, VAV3, FCGR3A, GAB2, PIK3R3, PLPP1, PIP5K1A, PIK3CB, PIK3CA, PRKCG, DOCK2, DNM2, PLA2G4B, PIK3R2, ASAP1, MARCKS, RPS6KB1, INPP5D, CFL2, PLD2, PRKCA, WASF3, PIK3R1, PLD1, VAV1, FCGR1A, HCK, DNM1, PIP5K1C, CRK, PLCG1, LIMK2, FCGR2B, CRKL, SPHK2, SCIN, RAC1, MAPK1, PIP5K1B, MAPK3, AKT3, AMPH, ARPC1A, PIK3CD, FCGR2A, DNM1L, MYO10, AKT2, PTPRC, PLCG2, DNM3, VAV2, PIK3CG, RAF1, PIKFYVE, FCGR2C, ASAP2, WAS
Column: 12916_2026_5017_MOESM2_ESM.xlsx-Table_S9-Unnamed_5

Genes (49): FCGRT, TREM2, CD28, TMEM37, IDH1, PLTP, DAB2, CMKLR1, TIMD4, GPX3, FUCA1, KCNMA1, PMP22, SLC2A5, NR1H3, TSPAN4, SMPDL3A, CREG1, COLEC12, ACP2, C1QB, SCD, CD81, ALDH1A1, MMP14, ECM1, PLD3, DNASE2, CTSZ, CTSL, C1QC, APOE, FOLR2, VSIG4, APOC1, GPNMB, EPB41L2, SELENOP, HAMP, FRMD4A, A2M, SLC7A8, HMOX1, ITGB5, NRP2, RNASE1, C1QA, SDC3, LGMN
Column: 12916_2026_5017_MOESM2_ESM.xlsx-Table_S10-Table_S10_50_genes_used_to_construct_the_M10_and_M11_cell_signature

Genes (48): ZFAND3, DOCK5, TREM1, OLR1, BCL2A1, APOBEC3A, JARID2, MAP4K4, CTNNB1, DUSP6, RETN, GPCPD1, ARHGAP26, ACSL1, BACH1, EML4, CMIP, STXBP2, CDK14, SLC25A37, DPYD, S100A9, ZSWIM6, SIK3, PRKCB, SLC11A1, FCN1, FNDC3B, MX2, NCOR2, UPP1, ISG15, ATXN1, ETV6, VCAN, PIK3R5, CD36, NAMPT, DDX60L, MAML2, NUMB, AGFG1, TPST1, DOCK4, PID1, CD300E, PPARG, HIPK2
Column: 12916_2026_5017_MOESM2_ESM.xlsx-Table_S10-Unnamed_1

Genes (16): ALDOA, LDHA, SLC2A1, PFKP, HK1, HIF1A, PGK1, HK3, GAPDH, HIF3A, PFKL, EPAS1, HK2, PFKM, ENO1, PDK1
Column: 12916_2026_5017_MOESM2_ESM.xlsx-Table_S11-Table_S11_Curated_gene_signatures_used_to_characterize_epithelial_subcluster_and_EIDPCs

Genes (11): CD34, KIT, ITGB1, CD9, ATXN1, SOX2, ZFX, SOX9, ALDH1A1, SOX4, CD164
Column: 12916_2026_5017_MOESM2_ESM.xlsx-Table_S11-Unnamed_1

Genes (25): CARS1, MT1G, SAT1, GSS, TFRC, CS, RPL8, CBS, NFE2L2, CISD1, HMGCR, GPX4, ATP5MC3, PTGS2, NCOA4, LPCAT3, FDFT1, TP53, CHAC1, FANCD2, ACSL4, HDDC3, GLS2, DPP4, SLC7A11
Column: 12916_2026_5017_MOESM2_ESM.xlsx-Table_S11-Unnamed_2

Genes (71): ATG9B, ATG4C, TUBA1A, ATG16L1, ATG14, LAMTOR3, NBR1, CHMP4C, TSC2, CHMP2B, ATG10, PRKN, GABARAP, UBE2V1, MAP1LC3B, RB1CC1, RHEB, WDR45B, DYNC1LI2, WDR45, ATG9A, VPS37B, USP30, WIPI1, UVRAG, SQSTM1, VCP, RRAGB, TUBB1, TSC1, LAMP2, PLIN3, PRKAG1, DYNC1I2, MFN2, PRKAB1, ATG101, GABARAPL1, LAMTOR1, PINK1, WIPI2, ATG13, TSG101, SRC, CHMP4B, TUBB2A, ATG7, ATG12, ATG4A, LAMTOR5, RRAGA, ULK1, UBAP1, ATG5, ATG4B, TUBB2B, RNASE1, CHMP4A, MAP1LC3A, CHMP6, MTMR14, PRKAA1, RRAGC, PRKAG2, GABARAPL2, RPTOR, UBC, VPS37C, TUBB4A, PRKAB2, MTMR3
Column: 12916_2026_5017_MOESM2_ESM.xlsx-Table_S11-Unnamed_3

Genes (25): SPP1, VAV2, PTK2, VEGFA, MMP9, TNFAIP6, TYMP, EZH2, VCAN, CD44, CCND2, JAG1, EDN1, JAG2, CXCR4, FGF18, FYN, FGFR1, STC1, CCNE1, NOTCH1, PDGFA, HEY1, ITGAV, E2F3
Column: 12916_2026_5017_MOESM2_ESM.xlsx-Table_S11-Unnamed_4

Genes (12): HLA-DQA1, HLA-DRB4, HLA-DQB2, HLA-DQA2, HLA-DRA, HLA-DRB5, HLA-DPB1, HLA-DQB1, HLA-DQB3, HLA-DRB3, HLA-DRB1, HLA-DPA1
Column: 12916_2026_5017_MOESM2_ESM.xlsx-Table_S11-Unnamed_5

Genes (32): IL2RA, ALCAM, NOTCH1, ITGB3, CD33, PROM1, ITGB1, BMI1, NANOG, MSI2, EPCAM, SOX2, IL1RAP, IL3RA, PROCR, LETM1, KIT, AFP, PLAUR, THY1, CD44, CLEC12A, POU5F1, CD70, ALDH2, SALL4, CD24, LINGO2, CXCR4, LGR5, DPP4, HAVCR2
Column: 12916_2026_5017_MOESM2_ESM.xlsx-Table_S11-Unnamed_6

Genes (5): MCM2, MKI67, MCM5, MCM4, MCM6
Column: 12916_2026_5017_MOESM2_ESM.xlsx-Table_S11-Unnamed_7

Paper: PMC13579801 (part 3 of 3)
